Source: Rummagene, which extracts columns of genes from supplementary tables. Genes are given as human symbols even where the study used another organism, and not in the table's order.

Genes (14): IL10, IL13, IL15, IL17A, IL18, IL2, IL3, IL4, IL5, IL6, IL6R, IL7, IL9, TNFSF10
Column: DataSheet_1.docx-0-Cytokines

Paper: PMC10940320
